Source: Rummagene, which extracts columns of genes from supplementary tables. Genes are given as human symbols even where the study used another organism, and not in the table's order.

Genes (14): CCL2 ICAM1 IFNG IL10 IL18 IL1B IL1RN IL6 RELA TLR2 TLR4 TNF TNFRSF1A TNFRSF1B
Column: 41387_2018_69_MOESM1_ESM.docx-3-Unnamed_0
Caption: Originally, 79 subjects who were randomized to one of the following **1**  Online Supplementary information

Genes (12): CCL2 ICAM1 IL10 IL1B IL1RN IL6 RELA TLR2 TLR4 TNF TNFRSF1A TNFRSF1B
Column: 41387_2018_69_MOESM1_ESM.docx-4-Unnamed_0
Caption: Originally, 79 subjects who were randomized to one of the following **1**  Online Supplementary information

Paper: PMC6347599
